Paper: PMC12002894
Gene lists read by software from the paper's tables and supplementary files (Rummagene). Names were converted to human gene symbols, whatever the organism studied; row order is not kept.

Column: mmc1.docx-1-Supplementary_Table_2_Association_of_overall_survival_with_mutations_in_the_10_most_frequently_altered_genes_in_tumor_tissue_of_patients_with_CPM
Genes (10): APC, ATM, BRAF, FBXW7, GNAS, KRAS, PIK3CA, PTEN, SMAD4, TP53

Column: mmc1.docx-2-Supplementary_Table_3_Genes_analyzed_in_solid_tumor_specimens_and_frequency_of_mutation_with_CPM
Genes (121): ABL1, AKT1, AKT3, ALK, APC, AR, ARID1A, ATM, ATR, ATRX, AXL, BAP1, BRAF, BRCA1, BRCA2, BTK, CCND1, CCND3, CCNE1, CDH1, CDK12, CDKN1B, CDKN2A, CDKN2B, CHEK1, CREBBP, CSF1R, CTNNB1, DCUN1D1, DDR2, EGFR, ERBB2, ERBB3, ERBB4, ESR1, EZH2, FANCA, FANCD2, FANCI, FBXW7, FGF19, FGF3, FGFR1, FGFR2, FGFR3, FLT3, GATA2, GNAS, HNF1A, IDH1, IDH2, IL6, JAK3, KDR, KIT, KRAS, MAP2K1, MAP2K4, MAX, MDM2, MDM4, MET, MLH1, MPL, MRE11, MSH2, MSH6, MTOR, MYC, MYCN, MYO18A, NBN, NF1, NF2, NFE2L2, NOTCH1, NOTCH2, NOTCH3, NRAS, NTRK1, NTRK2, NTRK3, PAX5, PDGFRA, PDGFRB, PIK3CA, PIK3R1, PMS2, POLE, PPARG, PPP2R1A, PTCH1, PTEN, PTPN11, RAD50, RAD51B, RAF1, RB1, RET, RHEB, RHOA, RICTOR, RNF43, RPS6KB1, SETD2, SF3B1, SLX4, SMAD4, SMARCA4, SMARCB1, SMO, SOX2, STK11, TET2, TP53, TSC1, TSC2, U2AF1, VHL, WT1, ZNF217

Column: mmc1.docx-3-Supplementary_Table_4_Genes_analyzed_in_peripheral_plasma_specimens_and_frequency_of_mutation_for_patients_with_CPM
Genes (43): ALK, APC, AR, ARID1A, BRAF, BRCA1, BRCA2, CCNE1, CDK6, CTNNB1, DDR2, EGFR, ERBB2, FBXW7, FGFR1, GNA11, GNAS, IDH1, KRAS, MAP2K1, MAPK1, MAPK3, MET, MPL, MTOR, MYC, NF1, NOTCH1, NRAS, NTRK1, NTRK3, PIK3CA, PTEN, PTPN11, RAD51, RAF1, RB1, SMAD4, STK11, TERT, TP53, TSC1, VHL

Column: mmc6.xlsx-SRC-Supplementary_Table_6_Survival_associations_by_mutation_for_signet_ring_cell_tumors
Genes (56): AKT3, APC, AR, ARID1A, ATM, ATR, ATRX, BAP1, BRAF, BRCA1, BRCA2, CDK12, CREBBP, DDR2, FANCA, FANCD2, FANCI, FBXW7, FGF3, GNAS, KIT, KRAS, MLH1, MRE11, MSH6, MTOR, MYCN, NF1, NF2, NFE2L2, NOTCH1, NOTCH2, NOTCH3, NTRK1, NTRK3, PDGFRA, PDGFRB, PIK3CA, PIK3R1, PMS2, POLE, PTEN, PTPN11, RAD50, RAD51B, RB1, RHEB, RNF43, SETD2, SLX4, SMAD4, SMARCA4, SOX2, TP53, TSC1, TSC2

Column: mmc7.xlsx-Mucinous-Supplementary_Table_7_Survival_associations_by_mutation_for_mucinous_tumors
Genes (79): ABL1, AKT1, AKT3, ALK, APC, AR, ARID1A, ATM, ATR, AXL, BAP1, BRAF, BRCA1, BRCA2, CDH1, CDK12, CDKN1B, CDKN2A, CREBBP, CSF1R, CTNNB1, DNMT3A, EGFR, ERBB2, ERBB3, ESR1, FANCA, FANCI, FBXW7, FGF19, FGFR1, FGFR3, FLT3, GNAS, IDH1, IDH2, JAK3, KIT, KRAS, MAP2K1, MAP2K4, MET, MLH1, MPL, MSH2, MTOR, MYC, MYO18A, NF1, NF2, NOTCH1, NOTCH2, NOTCH3, NRAS, PIK3CA, PIK3R1, POLE, PPARG, PTCH1, PTEN, RAD50, RB1, RET, RNF43, SETD2, SLX4, SMAD4, SMARCA4, SMARCB1, SMO, STK11, TET2, TOP1, TP53, TSC1, TSC2, U2AF1, VHL, WT1
